Paper: PMC9822106 (part 107 of 178)
Source: Rummagene, which extracts columns of genes from supplementary tables. Genes are given as human symbols even where the study used another organism, and not in the table's order.

Column: pcbi.1010761.s009.xlsx-Epi_GEMs-V3844
Genes (44): PCED1A, AKR1C1, EIF2AK3, PTPRJ, NF1, ZNF529, ACSM3, GNB5, FYRD1, CARF, CPEB2, APOA1, PCOLCE2, ERP27, WDTC1, WDFY3, KLRC1, BLTP1, TBC1D5, TNFRSF10D, MDM4, ZNF571, VPS9D1, SLC16A4, C15orf40, CXorf38, PCNA, PKN2, SPINK5, LAMC1, PRPF18, BEX4, BCAM, SERINC5, ZFPM1, PI16, KRT6B, SLC18B1, ZBTB38, ZNF75D, USP28, TNFSF4, ALG13, TASOR

Column: pcbi.1010761.s009.xlsx-Epi_GEMs-V3845
Genes (47): ASGR1, TUBD1, RAB11FIP2, ZNF101, ZNF41, ADAT2, TSPAN4, RNF144B, KLF9, SH3TC1, FBXW4, HSF4, COL5A3, PLAC9, DUSP23, ZXDA, PLAGL2, PIAS3, DDX19A, ADAM12, ATE1, GPS2, RUNX1T1, CCDC159, SNAP47, KRT16, LPCAT2, MAP2K7, CDC42EP3, KRT6B, CD200, CFH, LTN1, SLAMF1, PAPOLG, GJA1, DIPK2B, KLHDC7B, KCNE3, ZNF354B, EP400, DSTYK, IL10, SLC35E3, GALNT2, AP4B1, RNF135

Column: pcbi.1010761.s009.xlsx-Epi_GEMs-V3846
Genes (44): SLC9B1, FAXDC2, CAPN10, MSRB1, GCA, ING3, SLC16A6, SCYL3, RPL23A, RPAP1, TMEM41B, KLHL8, CKB, HACD4, TNFSF12, ANGPTL2, CLDN11, DENND4A, CWF19L1, ZNF517, HS3ST3B1, MEF2D, FABP4, ARHGEF3, TBL1X, WDR89, USP18, YOD1, TAF1A, MCOLN1, ABHD15, ABRAXAS1, SBNO2, SENP5, PRKD3, HAUS2, C2orf69, SERPING1, SAMD4A, FKRP, ZNF84, C18orf32, CCDC191, ANAPC1

Column: pcbi.1010761.s009.xlsx-Epi_GEMs-V3847
Genes (44): TTLL4, PTPN9, HELLS, TMEM41B, RETREG1, GHRL, TM4SF18, JUP, NAB1, CPPED1, ZNF792, PAPOLG, UGCG, KIAA1328, SOCS7, TASOR, WDR27, MMS22L, OPN3, CCDC146, USP10, LPCAT2, ZNF654, SH3YL1, APOA1, ZNF527, TAPBPL, FBXO3, LYAR, PCNX4, TMEM80, DES, PABIR2, PLPP5, SEMA3C, LIG4, RANBP6, NUSAP1, ZNF500, ZFAND4, TRAF3, CLASP1, URI1, DCAKD

Column: pcbi.1010761.s009.xlsx-Epi_GEMs-V3848
Genes (44): ATG7, LCAT, ZNHIT6, ZNF761, ZNF813, UXS1, KLK5, PGF, COL12A1, INPP5F, PIK3CA, TRIM46, CRLF3, PI4KA, IL7R, SAA1, TMLHE, ZNF74, GCA, TAMALIN, ZCCHC7, ZNF273, ZNF91, HENMT1, ITFG2, NOL9, RNF170, RAD54L2, GAPDH, TCHP, AKNA, ELL2, FABP3, IER5, CLK4, CTBS, ZYG11B, MAP3K14, SP140L, ST3GAL1, MEF2C, METRNL, HP, RNF157

Column: pcbi.1010761.s009.xlsx-Epi_GEMs-V3849
Genes (43): C2, GPANK1, LRP2BP, CDS2, AOPEP, TAFA2, ZNF350, ANKRD27, MRPL10, TPM2, ACE, EPCIP, ZBTB43, PRXL2A, ZNF813, MICU2, RLN2, HSPA1L, AREL1, SRRT, ACAT1, ANGPTL4, CLEC10A, HCFC1, HNMT, STEAP2, GPR171, TNNC2, DUSP2, PRKCH, FBLN7, DYNC2I1, STARD4, APH1B, RALGAPA1, S100A12, FUCA1, STRN3, PPFIBP1, LAMB2, FBXL4, SETDB1, RNF113A

Column: pcbi.1010761.s009.xlsx-Epi_GEMs-V3850
Genes (38): PTPN9, CWF19L1, BCL11A, IL23A, ABCG1, LRFN1, SPMIP8, MTERF1, ST8SIA4, KRT86, CUL4A, KLHL8, ATXN2, CAPN15, SYCE1L, ZNF699, RGL4, COL9A3, FCMR, RHBDF2, RIC3, NLRP1, MAN2A1, STXBP6, PYROXD1, KRT8, AGL, GNG7, STRADA, TMEM135, EDN1, TOGARAM2, WDR54, PHTF1, ANKRD52, POU2F2, RP2, MLXIP

Column: pcbi.1010761.s009.xlsx-Epi_GEMs-V3851
Genes (39): C12orf60, CMKLR1, NAA16, ATP10A, NR5A2, GDPGP1, GPNMB, FHL3, EDRF1, MMP9, GUCY1A1, SLC17A5, ZNF117, KDM3B, USP47, SFXN5, SLC25A42, CDKN1C, BANP, SMAD3, ALG12, ATP9B, TMEM168, CARF, ZKSCAN1, ANKRD36B, FGFBP3, GSN, TRIM23, AKAP7, CYB561D1, VPS41, FXYD1, LTB, DIS3, GPR132, KMT5B, E2F3, TMEM106B

Column: pcbi.1010761.s009.xlsx-Epi_GEMs-V3852
Genes (44): ACOT4, TTLL4, TBC1D25, EIF5A2, MGP, PLEKHG3, NAIP, NUDCD3, GCNT4, TLE1, NBPF14, LPCAT2, CCN5, TP53INP2, SUGP2, TMEM164, GNAQ, GFOD1, ZNF277, ACKR4, PPP3CB, NKRF, OVOL1, ZNF143, MEX3C, MAOB, CHD1L, TSLIG3C, ARMC5, PLEKHB1, PCED1B, PARP10, LIPA, RNF135, VPS8, SCIMP, ZNF600, RPAP2, PRRC2A, FOS, SAP25, VPS9D1, JSRP1, GOLGA8A

Column: pcbi.1010761.s009.xlsx-Epi_GEMs-V3853
Genes (45): CCN5, ID3, TNFRSF18, CLSTN3, DNAJB1, COL4A2, ZBTB1, F8, LY6G5C, LZTR1, S1PR2, TRAPPC10, LSR, UPP1, ARHGEF6, ALS2, CD1E, POLRMT, FKRP, ITPR2, DPEP2, CHMP6, COX18, BCL3, RXRB, RABEP2, IRF9, GCH1, MAP1B, RNF6, PRICKLE4, TBX21, GPANK1, ESAM, TMEM181, NCDN, IKBKE, CXCL6, CNST, KIAA1143, SEC24C, ADCY4, ZNF230, SCYL2, AJM1

Column: pcbi.1010761.s009.xlsx-Epi_GEMs-V3854
Genes (46): COQ10A, TAB3, HSPA1L, APOL2, TMEM176A, VPS18, FBXW11, FEZ1, NPEPL1, H4C5, RNF141, DENND3, ZC3H4, MICAL1, NBPF3, CYB561D1, KRT18, PWWP2A, RAB3GAP2, TRIM33, ZNF862, SMCHD1, CMTR2, TPM1, POMT1, OSBPL10, UHRF2, TOR1AIP1, USP24, DNASE1L3, WDR83, SERF1A, KDM6B, PCOLCE, RGS5, ZDHHC7, SULF1, CREBBP, IER5, CCDC126, LILRB3, HUWE1, CEP85L, PTPRB, ITGB2, DIS3

Column: pcbi.1010761.s009.xlsx-Epi_GEMs-V3855
Genes (43): CLEC10A, TAB2, TUBE1, PDK4, CA9, ASB7, CHN2, ARMC8, MCF2L2, ABCA4, TRPV2, DAPK2, ATG13, RPTOR, PTGES, SLC6A6, ANKRD36B, ZNF234, CDS2, B3GNT7, ZCWPW1, CLK2, XYLT1, RRAS2, TOR1AIP1, SYS1, SMNDC1, OTULIN, COG5, UVRAG, HDAC10, TNNC2, DHRS3, CCDC174, KIAA1328, KAT6A, GOLGB1, LIX1L, ATXN2L, TMEM86B, EPB42, NPEPPS, HS3ST3B1

Column: pcbi.1010761.s009.xlsx-Epi_GEMs-V3856
Genes (46): CMIP, ST3GAL1, AKAP8L, WDR76, RRAS2, UTS2, MICAL3, LGMN, EAF1, USP28, ALPL, APAF1, MDM4, DDX19A, MRI1, RBM14, KRTDAP, NAPB, ACTR3B, KLHL8, CD101, ZDHHC18, MPV17L, MGRN1, SMIM5, UBE3D, TMEM91, ZNF414, TMPRSS2, TASL, PWWP2A, RGS1, PCNX2, HSPH1, RXRB, CAPN7, ZNF668, GPATCH2L, BMF, ZEB2, RNF214, SYNGR1, IGSF8, GPRASP1, ZNF267, TAF4

Column: pcbi.1010761.s009.xlsx-Epi_GEMs-V3857
Genes (43): TVP23C, SULT1B1, ARL4C, NAP1L2, SYMPK, ZNF792, SLC46A3, ANKRD52, TTC22, PHF3, ENC1, FAP, GDPD5, HEATR1, HYAL2, HAVCR2, FUT4, CABIN1, ZSWIM1, GARRE1, TMEM229B, AMMECR1, CREBBP, RBSN, MBD3, SNCA, AQP3, KLHL8, ZNF841, ZNF684, TNS2, RAD1, SELENOO, BNIP3L, DEPDC5, RP2, DBF4B, RBM15, TSPAN5, IFIT5, STXBP4, TRAPPC2, ALKBH6

Column: pcbi.1010761.s009.xlsx-Epi_GEMs-V3858
Genes (42): GCNT2, GFI1, DDHD1, QRSL1, PLBD1, MRTFB, INTS15, B3GNT7, CPT1A, KLRC1, PRR12, TNFRSF4, ATXN1L, RASA1, LRRC75A, MAP3K12, IDNK, ZBTB24, SOX9, OTOA, APBB1, ZBTB14, CGAS, KBTBD3, MNDA, HHAT, ZKSCAN8, ABCA4, ORC4, LAMB2, RAB1B, DYSF, ADA, MPZL2, SS18L1, ALG11, TRIM25, REC8, ENO2, KRI1, ALPL, IFI30

Column: pcbi.1010761.s009.xlsx-Epi_GEMs-V3859
Genes (44): MAST3, ABRAXAS1, TYW5, PDK1, ORC4, USF1, GPR65, RSAD1, SH2B3, CXXC1, P4HTM, ENTPD4, APP, STX17, HPS1, CKAP2, CYTL1, ATG2B, HAUS3, SEC24A, CCDC191, CARNMT1, LINS1, N4BP1, DPF3, SNAP47, ITK, SORD, MS4A4A, CLEC11A, ANKS1B, SEC24C, SDE2, CLASP1, KIAA2013, RNF41, SFMBT2, KDM6B, SAMD10, FKBP4, S100A12, KIF22, FUCA1, COL17A1

Column: pcbi.1010761.s009.xlsx-Epi_GEMs-V3860
Genes (45): SERPINE2, CLNK, NFKB1, PLCL1, TP53INP1, EPM2AIP1, SYTL3, PDE4A, PCNX4, NUPR1, PRMT2IP, DENND6B, DAGLB, DDIT3, SIRT1, ICAM1, KANSL3, HEATR3, CYP1B1, ZC3H6, CTSK, CAPS, NNT, NR2C1, CSF3R, CENPW, MTHFR, PTGDS, TMEM106B, CST7, ZNF684, TRMT13, ZNF480, G2E3, FBXO33, FKBP4, SAMD8, SCRN2, TGFBR3L, ZNF180, PEX39, TIE1, ZNF254, SETD7, RUNX1

Column: pcbi.1010761.s009.xlsx-Epi_GEMs-V3861
Genes (50): NEK8, TTF1, PPP6R2, RCHY1, EP300, ZXDC, STAT5A, TAF1C, SPEF2, ST6GALNAC3, ZNF684, TLR8, UACA, SLX1A, ZBTB7B, ING5, ABCB10, ANGPT2, FHIP2A, APLNR, ECM1, TMEM182, BCL9L, MYH11, ACSF3, FOXJ2, GMFB, DUSP18, RGS2, SYNGR1, ULK4, RXRB, PEX1, TAGAP, SERP2, FHIT, ADAM17, RSAD2, SF3A2, PODXL, TMOD1, TFCP2, NBEAL2, ADM5, WIPF2, VWA1, LILRB1, ELF3, MKNK2, DDX19A

Column: pcbi.1010761.s009.xlsx-Epi_GEMs-V3862
Genes (42): LAMA3, TMOD2, TOM1, SAMD10, LILRB3, MEI1, NOTCH2, IL13RA2, GRN, ATAD2B, ARL14EP, GSK3B, TMF1, DOK3, TTC12, KDM6A, CA9, AKTIP, FEM1C, RAD1, ATG14, ATP2B1, PCED1A, ELL2, SPOPL, SATB1, ORC2, SPIN2B, ZNF10, RELCH, ARID3B, ERO1A, NPIPB5, UQCC5, SLC51A, TECPR1, SCX, CIART, LIX1L, SPHK2, NBR1, FAM219B

Column: pcbi.1010761.s009.xlsx-Epi_GEMs-V3863
Genes (41): THAP2, MPZ, CBLL1, USF1, LAMC2, SPATA33, CIDEB, CMTR2, CXCL17, ZNF646, C20orf204, ATF2, CD247, TAF6L, GLIPR2, AGFG1, ZC3H6, TMPRSS11B, ADTRP, ZNF775, MUC1, SELENOM, ABCB10, CCL11, EGLN1, WHAMM, TCAF2, STATH, PCSK1N, CIART, IL33R, PLEKHA2, TBL1X, RAB27A, APOBEC3F, ZBED4, NCDN, PFKFB3, PXN, IL36G, KDM6A

Column: pcbi.1010761.s009.xlsx-Epi_GEMs-V3864
Genes (47): ZNF419, AGFG1, CSNK2A2, CCNT1, SERPINB13, WDFY2, CKLF, NEMP2, PRKAR2B, RC3H2, DMXL1, CD8B, ZNF142, CUL5, H1-4, KMT2B, SARM1, STRN, FAXDC2, CCND1, LETM2, NOL4L, ZNF26, DMTF1, PATJ, RBM22, MAN2B1, PIKFYVE, MCM3AP, ZNF559, HENMT1, NRF1, CMTM2, NUP107, RBMXL1, WNT5A, FNDC1, GALK2, FAM193B, HVCN1, LIPT1, ACAP3, SFN, MMD, CCNG2, GON4L, PRSS27

Column: pcbi.1010761.s009.xlsx-Epi_GEMs-V3865
Genes (41): PRKD3, PTBP2, LRRC27, ZNF592, ARNT, PELI3, CMTM8, SFT2D2, PROX1, WDFY4, HMGCR, BANP, CHI3L1, CYBRD1, CD177, ZFYVE26, SENP1, FOXP4, SPATA2L, D2HGDH, DOK3, WDR48, PELI2, TPP2, SAMD4A, FGL2, MAGEH1, MPV17L, CTSZ, KBTBD3, AHCYL2, RNF39, TNFRSF18, FBXL4, CBX4, MT1G, ZNF669, TMPRSS11A, ZDHHC17, AZI2, CYB5R1

Column: pcbi.1010761.s009.xlsx-Epi_GEMs-V3866
Genes (46): FBXO3, HIPK1, BTN2A1, LIX1L, VPS13A, CALHM2, HSPG2, ITPRIP, MILR1, MYL2, FHIP1B, MTHFR, POLR2A, PHF8, TAF1C, VCAN, ATAD2B, NINJ2, CENPB, ZC3H6, SCN3B, PHAF1, MNMIP1, NPAT, HEATR3, CDAN1, MTERF2, GDPGP1, RETN, ZNF764, STX16, TRMT6, KRT1, FGR, NR2C2, LTB, FYRD1, SERPINI1, SWAP70, DHX58, TMC5, MEPCE, PARP10, CTBS, CSTB, SOCS2

Column: pcbi.1010761.s009.xlsx-Epi_GEMs-V3867
Genes (44): ASB8, UNKL, INO80B, HSF4, ZNF839, PLCG2, PRKAA1, GTSF1, ZNF551, PARP10, ZBTB26, KLHL20, RFFL, EMILIN2, UNC119, CCR10, RAB13, AP2B1, CARD11, JMY, WDFY2, LEMD3, STC1, DDX60, SIDT2, ZNF142, CENPT, CD5, TANGO6, TXNRD1, ERO1A, SPIN2B, SLCO3A1, RGS9, TMPRSS11B, SCYL3, MICU2, DZIP3, ZFP62, REXO1, CLMN, FCMR, EME2, FDXACB1

Column: pcbi.1010761.s009.xlsx-Epi_GEMs-V3868
Genes (44): PATJ, NIPBL, SLC51A, MAGT1, ARL4C, SETD1B, IGF2R, NUFIP2, TAF4, MAP3K7CL, FKBP4, LMCD1, ZNF292, SEC23A, TRAF6, CDK19, CAPN12, LILRB1, PDPN, DYNC2I1, VCPKMT, PIK3CA, DUSP1, APAF1, HPGDS, CUL5, NPC1, FILIP1, CALML5, SCAMP4, TAF8, MYO1F, VWA5A, DPT, NRL, ZNF333, SCYL3, CSF2, HS3ST1, PLEKHH2, SIPA1L1, CLDN1, MCPH1, HSPG2

Column: pcbi.1010761.s009.xlsx-Epi_GEMs-V3869
Genes (45): CD226, IFIT1, RETREG1, TET2, CAPN7, HBA1, TNFRSF9, TRPM2, INPPL1, HYPK, ISG20L2, MR1, SLC43A2, IKZF4, PDLIM1, SLC5A3, BEST1, SORT1, SGPP1, STC2, TSLIG2, DKK3, NADK, ZNF417, NFX1, DLG4, FBXW7, ZNF467, CSF2, CAVIN1, SMIM14, ITGB6, PDE4D, MAP7D3, AREL1, LYRM9, HAGHL, DENND6A, HPGDS, RAB21, METTL16, MILR1, NBPF12, ZNF597, NRL

Column: pcbi.1010761.s009.xlsx-Epi_GEMs-V3870
Genes (45): PSD4, SPATA6, POU2AF1, RND1, BEX3, YJU2B, TAS2R14, GOLGA7B, ZNF160, USP32, NEU3, FAM53B, RAB8B, TRIM35, PLA2G6, SFRP4, ARHGEF26, GMEB2, TUBGCP4, RNF113A, C3orf38, TRIM13, FBXO34, ZFYVE16, ANPEP, KLRK1, ARL8B, FRS3, ATG14, PTER, LDLRAP1, KCNK5, LYRM7, JHY, CREB5, HDAC7, SOX4, DRAM1, TRAPPC10, SP140L, DCAF15, LIMA1, RP2, PTBP2, ELK4

Column: pcbi.1010761.s009.xlsx-Epi_GEMs-V3871
Genes (40): RFFL, ZNF836, RDH5, TIPE1, ZCCHC7, TGFBRAP1, ABRAXAS1, TRAPPC9, COMP, MTMR1, POLI, TNNT1, PPIC, R3HDM1, RFX2, ZNF28, ANKHD1, ZDHHC2, ZNF552, BICRAL, PLAAT2, AGAP4, SLC17A5, LPCAT4, CCRL2, CASS4, DENND11, PANK2, MIA2, MRPL1, PPP4R3B, MB, SYS1, LTN1, IFI44, SNTB2, PPP6R3, C2orf68, YY2, TMEM71

Column: pcbi.1010761.s009.xlsx-Epi_GEMs-V3872
Genes (46): LPL, PRKAR2B, RUFY1, POGLUT1, RABGAP1, AKTIP, REV3L, CIC, DPYSL2, SUSD1, EPHA4, P4HA1, SHPRH, NINJ2, NBPF12, F8A3, KANSL1L, OSGEPL1, HYAL2, FAM110D, PSCA, CCDC174, COL13A1, PCYT2, ARID3B, ZNF784, INAFM1, PCNX2, RMDN2, XPO4, USF1, EAF1, SLC25A36, ANGEL2, NEK5, DST, ZMYM5, APAF1, IRF7, SLC25A20, CUL3, ZNF16, WDR83, RSAD1, MED14, RIC8B

Column: pcbi.1010761.s009.xlsx-Epi_GEMs-V3873
Genes (41): CUL4A, PDPR, DTX3, PHC2, NKAPD1, ADTRP, MRPS24, WDR27, GAS7, LRRC14, ARID4A, WASHC1, CTSK, PHKG1, PHF2, CYP4V2, SAMD1, BRF1, FUT8, ASPN, KCNE3, CAVIN2, FYCO1, ITM2A, PPM1F, IFI44, PAQR6, NSG1, KRT13, AGMAT, PECR, VPS8, ADAM17, ABLIM1, SPOP, SRBD1, NPIPB5, METTL18, USP38, DHX40, CCDC136

Column: pcbi.1010761.s009.xlsx-Epi_GEMs-V3874
Genes (44): CCNT2, STX17, POFUT2, LIPT1, SLC2A1, PPIL2, SPATA33, KLHDC10, RPA4, CCDC80, IL4I1, FBXO41, TMCO6, NR2F1, CTDSPL2, TYW5, PLCG1, SGPP1, HELZ, PLEK, ALDH3A1, PRPF3, NSF, PURB, BMPR2, NUAK2, MKLN1, EDEM1, SNX20, TIE1, ICA1L, PRXL2A, CCDC57, USF1, KRT1, CCL5, B4GALT5, SLMAP, CCAR2, LRRC37A2, CYSLTR1, AGR3, PRR14L, R3HDM1

Column: pcbi.1010761.s009.xlsx-Epi_GEMs-V3875
Genes (45): ABRAXAS1, ITGB2, SETDB2, SLC39A10, FBXL17, PCED1A, AMN1, NUP214, GNAQ, MAP3K1, HSPB8, TBC1D9, NLRC3, MBD3, SAP30, AKAP8, SAP25, SELENOO, E2F3, BKGD, RNF170, USP21, HIPK1, NRIP1, ANKRD36B, SNED1, SGSH, CHD8, LY9, PEX6, USF3, SIRT1, SLPI, RTN1, ZNF585A, ZNF467, TAFA2, RANGRF, RPS6KA3, SLC30A7, MAP3K7CL, ZNF227, TDRD7, SMPD1, KIF5C

Column: pcbi.1010761.s009.xlsx-Epi_GEMs-V3876
Genes (46): ZNF75A, SYNGR1, CHD7, AKAP8L, RRN3, FAM3D, PLK1, CSGALNACT2, AKT3, CHN1, CMPK2, SPATA20, PNPLA6, ULK3, FBXO34, CSTA, GFOD1, DENND4B, RANBP10, SGSM1, HYAL2, OLFML3, XPO7, ZNF320, B3GALT4, MAGT1, MLKL, ELAPOR1, PNPLA8, ARL5B, CCL11, CD86, ZNF420, PTGS2, TSPYL4, ERCC6L2, GPS2, AKR1C3, TOGARAM1, DRAXIN, AXL, NCOA3, SLC36A4, FAM217B, DYNC1LI2, KIAA0319L

Column: pcbi.1010761.s009.xlsx-Epi_GEMs-V3877
Genes (43): PPP6R3, ZNF836, KRT18, ISLR, ZNF740, PHACTR1, TAMALIN, VPS33B, ARHGAP26, IL1R2, TSPAN7, ARID1B, B4GALT5, RAP2C, SIRAL2, BRF1, WDR7, CRIM1, ESYT2, MLLT6, PEX6, TRIM59, POU3F1, NGLY1, SP3, DMKN, EIF2AK3, INTS15, OLFML2A, STAU2, KIF20B, CDH5, VPS54, MRNIP, SEC23IP, CCDC136, SGMS2, C2orf76, LAMA3, NOP9, SFR1, ZMYM6, PTMA

Column: pcbi.1010761.s009.xlsx-Epi_GEMs-V3878
Genes (45): PDPN, FBXO41, ELP2, CCR4, FNDC1, PLEKHN1, HDIP1, ETV1, RNF169, TMCC3, SNX29, FRAT2, RBP5, FAM184A, UBA7, SIN3B, ZNF790, GPAT4, PLK2, COG1, MLLT10, CPM, APOBEC3H, MBTD1, MS4A7, TOR1AIP1, NPIPA1, LPAR6, NAA40, ACTL8, EPB41, FRMD8, CRYZL1, ERO1B, MARK2, STRN, KLK1, FBF1, ATP5MGL, RPS27, CDYL2, PPP1R21, TOP2A, USP11, SNRK

Column: pcbi.1010761.s009.xlsx-Epi_GEMs-V3879
Genes (40): LIPT1, ZRANB1, COL12A1, MALL, ZNF148, TRIM66, ECM2, FBN2, ERAP1, TSC22D1, DUSP10, WBP1, BROX, ZNF141, FLOT2, RABEP2, ING1, NPEPL1, GPCPD1, DYRK2, CAPS, P2RX5, MYB, ABCA5, PCED1A, COG3, DRAXIN, BCAS4, PBX4, CTSC, IGSF6, TSHZ2, CPNE8, MTA2, ATP10D, ANKRD22, ABHD10, BCL2, UBR1, ZNF821

Column: pcbi.1010761.s009.xlsx-Epi_GEMs-V3880
Genes (45): CEP162, ARAP1, SLC24A1, SYT15, CLASP2, SST, OPRL1, HSPBAP1, LRRC58, COG2, SHROOM1, HS3ST3B1, NBEAL2, USP20, MITF, GALNT6, SAMSN1, IL6R, SEC23IP, BNC2, LENG1, NHSL2, SLC25A45, MAP1B, TMEM120B, CD40, LILRA2, ARHGEF3, EMP1, PDS5B, SLC6A16, FAM110D, PPM1M, AEBP1, XYLT2, TNIK, TFRC, KLHL8, EPHB6, UBOX5, CIART, NUP153, DLG1, ZNF568, KCTD2

Column: pcbi.1010761.s009.xlsx-Epi_GEMs-V3881
Genes (43): S100A6, ZBTB38, ENPEP, TBCD, CCNA2, BCDIN3D, OTUD7B, PPP1R15B, USP38, SYNM, RELL2, LRRC69, PMAIP1, CREB3L2, CEP170, AGAP6, PDLIM3, EGR3, ZNF230, TRIB2, MAGEH1, HCAR2, SRF, SMAD1, MCTP2, TPD52, MAP3K7, KRT5, MSH3, CHN1, KDM6B, ANKFY1, IGFL2, ANO9, DGKQ, KRT80, ARSD, ZNF75A, DSE, ATMIN, SPIDR, ZNF564, TRIM11

Column: pcbi.1010761.s009.xlsx-Epi_GEMs-V3882
Genes (45): NRDE2, SCAMP1, SLAMF7, JAK2, PHACTR4, C19orf33, CBLB, PSME4, LYPLAL1, ZNF595, ZNF441, ZNF280B, OTULINL, CCDC184, NOTCH2, CTHRC1, SLC4A8, RFX2, MKNK2, SPNS2, GMEB2, EEF1G, ABTB3, DAAM1, CD200, SP4, SUGP2, ACP3, ACAA2, FAM199X, LTO1, ELK4, UAP1, COXFA4L2, TIAM1, KDM2A, CPNE7, LIMK1, GCNT2, ARMCX3, MAST3, PPP1R9B, KDM5D, CCDC142, MALT1

Column: pcbi.1010761.s009.xlsx-Epi_GEMs-V3883
Genes (46): APPL1, UBR2, PDGFRA, MORC3, CHML, SIN3B, SLC20A1, BANP, VSTM1, USP32, NUSAP1, AHCYL2, CBX4, MMP11, B3GNT2, EPS15L1, CEP250, THSD1, STAM2, DGKQ, ANKRD49, KDM1B, ZNF180, COL6A1, F2R, USP51, LRRC8D, LRFN1, SLC43A2, ATXN7L3B, RALGAPA1, TMEM71, PPP1R3B, TMEM255B, BAG3, C2orf69, EED, HMOX1, GPCPD1, RAPGEF2, ASGR1, OTUD5, FAM184A, GAS1, ATP11A, ZFYVE26

Column: pcbi.1010761.s009.xlsx-Epi_GEMs-V3884
Genes (41): SMIM14, RPL23A, TGFBR3L, CLCA4, MYL11, ZDHHC21, RGCC, PIGB, NR4A2, GSAP, MT1M, TBK1, SNX30, ZNF414, SPAST, AP4B1, ZNF813, LIMK1, ATF7IP2, BAG3, TRPS1, ZCCHC2, CSGALNACT2, MPZL3, ZNF680, SNRK, CCDC126, CEP120, STATH, MAPK11, BMPR2, MAST3, PIK3CB, PPP1R21, CCDC91, ZNF26, COLEC12, NUDCD3, NBPF15, ZSCAN9, PPP6R3

Column: pcbi.1010761.s009.xlsx-Epi_GEMs-V3885
Genes (46): AGO4, ZBED4, POU5F2, RPGR, ABCB7, MTSS1, PNPLA6, PRKAB2, ABCD1, LYRM9, FGD4, ZNF587B, HELLS, RGCC, SMARCA2, PPP3R1, SNTB1, RAD54L2, SLC2A1, ZBTB41, CCDC126, ZDHHC7, TSC1, XPA, TLE1, STAT5B, SLC4A7, TNS2, SESN3, PALM, RABEP2, ITGAM, STS, KAT2B, TFE3, TMEM40, CNNM3, GNS, MTF1, BIRC5, DUSP14, APCDD1, PAEP, ARID1A, JAZF1, VILL

Column: pcbi.1010761.s009.xlsx-Epi_GEMs-V3886
Genes (43): SLC26A2, ABI3, BTBD9, FGL2, PLA2G2A, ZNF273, AVL9, CGRRF1, TSPAN4, SYNJ1, RAP1GAP2, NSUN3, SOX2, THBD, ALPK1, CLU, KLF2, FLCN, TUBE1, ZNF263, NMT2, CBLL1, ZBED4, CXCR6, AREL1, TFE3, RNF157, ZNF461, OGFRL1, CHUK, BNC2, SFI1, RFX2, SULT1A1, OTUD7A, PDE4DIP, GDF11, GPRASP1, TIPARP, NR4A2, ZYG11B, LPGAT1, C5orf63

Column: pcbi.1010761.s009.xlsx-Epi_GEMs-V3887
Genes (44): CACNA2D3, HEPHL1, MAST3, FOS, SMAD3, FOXO4, FIG4, RAP1GDS1, SGK1, RABEP2, RXRA, IQCN, GGA3, PRKAA1, NUDCD3, SPRR2E, WNT5A, MXD1, VPS53, SESN1, PLK1, MIDN, STIM1, EDN1, ARID2, EXOC8, PCMTD2, ZNF493, CDC20, AMFR, ZNF385A, GLYR1, PILRB, ESYT2, PODXL, HELLS, SNAPC4, CLEC4G, SERPINB3, ACTL8, ATP1B3, RNF111, UNK, COL14A1

Column: pcbi.1010761.s009.xlsx-Epi_GEMs-V3888
Genes (43): GDPD1, IL1R1, PSEN1, FPR1, USP24, STAC3, POC5, ATP6V1A, CAMTA2, ABCB10, INTS15, DNAJB1, TANGO6, MFHAS1, CAPRIN2, MCOLN1, P4HTM, ATXN2, ST6GAL1, FAM167B, F5, RELL2, SPAG9, KIR2DL3, SMIM14, PGAP3, GGT5, FIZ1, MAP1LC3B2, POU5F2, RPRD2, ZNF566, GJA4, LRRC7, MYC, TNFAIP6, UMAD1, TOB1, PTGIS, CCDC97, MTO1, BMAL1, CEACAM1

Column: pcbi.1010761.s009.xlsx-Epi_GEMs-V3889
Genes (45): ANKRD37, PPP6R1, ZNF224, ZNF347, E2F5, ZBTB44, NBPF9, CXCL9, DNAJC13, TAF8, MAP3K7CL, FBXO21, NPL, MAFF, PIKFYVE, PITPNM2, CCDC170, VPS45, YBEY, ZNF107, ZNF227, HMG20A, CDC42EP3, YPEL4, ZNF740, SIPA1L1, ST3GAL2, USP11, SNAI1, GABPB2, PUS7L, NUP160, PGAP6, ZNF124, ICAM1, KAT8, DOP1B, RPS6KA5, TUBA1C, LIG4, LY6K, RFLNB, ITGB4, NRP2, ECM2

Column: pcbi.1010761.s009.xlsx-Epi_GEMs-V3890
Genes (41): SIK3, MMP9, LAMA4, DSG3, EGR1, METTL17, RNF14, RRM2B, STS, FAM193A, MBD6, ANKRD36C, RHOV, ABCC1, SP3, NT5C2, MR1, AGPAT3, GAS6, COL9A3, TRAPPC5, PPP1R14A, LMBR1L, STK36, C17orf67, CD28, PHKG2, MCM3AP, ZNRF2, CD200R1, ZNF117, PLPP5, PIK3CA, PELI1, GTF3C1, KANSL1, PARD6B, TIFA, EBLN2, CHIC1, FCGR3A

Column: pcbi.1010761.s009.xlsx-Epi_GEMs-V3891
Genes (41): PGF, PYHIN1, WNT5A, ARHGEF7, LINS1, FHL1, TTC33, TUBA1C, YLPM1, LMBR1L, SYNJ1, LPCAT2, MCM3, CDA, BLOC1S3, IRF5, CAPN12, MEMO1, ENDOV, S100A13, CTSG, ABHD14A, MMRN2, TYW1B, RPRD1B, DENND4B, TRIM66, AARSD1, BCL2, CEACAM1, TRAF3, SPRR2F, HNMT, ST6GAL1, PODXL, LPGAT1, RINL, MGP, ZC3H6, WDR76, STX16

Column: pcbi.1010761.s009.xlsx-Epi_GEMs-V3892
Genes (45): MNDA, DGLUCY, SULT1B1, CDADC1, MACC1, XRRA1, ATAD2B, VEGFA, LRRC27, CRISPLD2, TPCN1, DNASE1, DENND6A, B3GALT4, MESP1, LMNB1, ANKRD36B, TTC39B, SEMA3C, NOTCH3, SEMA4F, MAP3K8, STC1, STAP1, LRRC58, CRTC3, TRIM4, CENPC, EIF5AL1, EFNA1, CDKN2A, KLRB1, CCNL2, DUSP5, NSUN5, PELI2, PRKCD, TAFA2, SZT2, TRIM66, ZNF281, ODAD3, SLAMF9, ZNF430, GNB4

Column: pcbi.1010761.s009.xlsx-Epi_GEMs-V3893
Genes (44): FCSK, TBC1D24, SLC35E2B, TMTC2, NUDT17, CREB1, SLC5A3, CRTAM, CEP135, ERAP1, SORT1, SRD5A3, CLDN5, RRM2, C1QTNF3, ZNF587, CREB3L2, CXCL2, MTG1, ZNF559, TTN, ICE2, FCN1, AZI2, PLXND1, NAA30, HACD1, CRYZL1, HASPIN, TUBE1, OSM, ZC3H18, WDR48, ZCWPW1, SUN1, VIM, RND1, SEC23IP, SOX17, ARB2A, TTF1, MEPCE, IGIP, ZNF780B

Column: pcbi.1010761.s009.xlsx-Epi_GEMs-V3894
Genes (45): PRR12, GPALPP1, ANKMY1, SPATA6, OGT, ZNF317, LILRB3, MICU2, DHX34, DENND10, ZNRF1, HOXB3, FBLN2, XYLT2, FAABTP, SPHK1, GCHFR, ZNF761, TESC, HPS4, SERPINB7, ENO3, ARL4C, CD2, PLEKHH2, RFFL, ALG13, UBA7, INPP5K, LRRC27, PROX1, C15orf40, TBC1D5, ARL17A, HSDL1, ZNF275, ZFX, ZNF830, SPEN, TIRAP, TXNIP, PDPN, USP19, SNAP47, DDX3Y

Column: pcbi.1010761.s009.xlsx-Epi_GEMs-V3895
Genes (44): TBC1D19, POFUT4, LPCAT4, COL13A1, SETD1B, CERT1, PBRM1, MFSD11, POGLUT1, LRBA, TGFBI, ALG11, SYS1, CPVL, WDR82, GAS6, FAAP100, PLK1, CHM, MTFP1, RNF19B, PADI2, SLC8B1, LETMD1, IL33R, ZNF426, CLCN5, CATSPERG, USP4, CHSY1, MAL2, FBXW8, CXCL8, C2CD4B, NEIL1, KIF3A, DISC1, DOCK11, SLC16A3, PHF21A, DAPP1, BCL2L11, BTBD7, DYRK1B

Column: pcbi.1010761.s009.xlsx-Epi_GEMs-V3896
Genes (37): TET3, PNPT1, SLC17A5, ZC3H7A, PTER, CAMK2G, HELQ, ZNF200, ZNF248, DCP1B, TMEM167B, CARS2, FGFBP3, DDIT4, FRZB, WDR48, ZNF570, PDE4D, LDLR, CD300E, ASXL1, PTHLH, SLC5A3, PHLDA1, DPYSL2, SESTD1, CLMN, ARHGAP24, RCN3, HELZ, ZNF582, ZKSCAN8, GNB5, ADCY7, ZNRF1, SPATA33, MAP2K4

Column: pcbi.1010761.s009.xlsx-Epi_GEMs-V3897
Genes (43): SAMD9, CLCA2, ANKRD17, RNF111, SMIM5, CCPG1, RAPGEF6, STAU2, TOP3B, FCAR, NPC1, ADPRM, PTX3, NBPF20, SETD1A, ARL8A, DOP1B, FMR1, ACTN1, EMP2, STX17, NPHP3, TREM2, GSDMB, LCAT, GAB3, CENPL, MCEMP1, ATG13, OAS1, ACTL8, DHX38, COL6A3, SPSB2, TRIM5, AXIN1, ELAPOR1, ACRBP, MUC16, UVRAG, PABPC3, CCDC88A, SDC1

Column: pcbi.1010761.s009.xlsx-Epi_GEMs-V3898
Genes (41): TRIM41, PPP1R14A, ADAT1, PIK3R1, MID1IP1, URI1, ADAMTS1, ORAI2, ERGIC1, BCO2, ZFP90, STK24, DCTN4, RHPN1, RPS6KC1, PRKCQ, YJEFN3, RENBP, ABLIM1, SNRNP48, PRCD, CXCL6, TMX3, ISLR, PRPF3, TMTC1, KANSL3, NTNG2, PKIG, RBM12B, VCAN, ACAP3, ZNF654, TAF8, CDC20, TF, ZDHHC1, MYL1, NFE2L3, NTS, SCX

Column: pcbi.1010761.s009.xlsx-Epi_GEMs-V3899
Genes (42): SFSWAP, STAM2, HOXD8, KRT80, HSPA1L, STAC3, POLH, ABRAXAS1, SPIN4, DSP, BORCS5, PUS10, CCDC184, SH3BP2, PHACTR1, KANK3, NFATC2, AP4B1, ARID3B, DRAM1, CBL, H4C5, IPCEF1, PRDM1, FXYD2, NBPF12, GTPBP2, FBXO41, ZNF865, MAP4K4, FBXO32, ZNF628, LPCAT4, MTSS1, TRIM25, CNOT6, PLEKHO2, GPA33, LFNG, CLSTN3, LAIR1, TXNDC11

Column: pcbi.1010761.s009.xlsx-Epi_GEMs-V3900
Genes (44): TET3, CIMIP2B, ST3GAL2, DIS3, WDR5B, RANBP10, SWT1, CYTL1, DUOXA2, ARID1A, NISCH, ZNF107, APOC1, GOLGA8B, EHMT2, ZNF586, DGLUCY, THAP2, ARK2C, CEBPD, CXCL10, CEBPA, EXOG, IVL, CEMIP2, PITPNC1, GPX1, CA2, NT5C2, ELF4, RPA4, CD80, DIPK2A, LY96, GCNT2, NOL12, STAM2, PNPLA6, GMCL1, SLC46A3, SP2, ARHGAP35, BCAT1, OSBPL11

Column: pcbi.1010761.s009.xlsx-Epi_GEMs-V3901
Genes (42): ARMC5, CCDC28A, WDR6, ZNF678, ZNF324, ELMO2, UFL1, NR2C1, RPUSD2, MLH3, KIF5C, KYAT1, FOLR3, SOSTDC1, TRIM35, MAP4K2, SLCO4A1, HSPB8, ZRSR2, IP6K1, ZNF319, PPP1R14A, ZNF569, CAAP1, EPB41, MED13L, HOMER1, P4HTM, GNB4, IGFLR1, GSAP, SLC7A11, ARHGEF6, ARHGAP19, PTPRS, MTSS1, PELI2, CPEB3, IER2, EGLN3, ACCS, PYGL

Column: pcbi.1010761.s009.xlsx-Epi_GEMs-V3902
Genes (44): DLG1, CXCL8, RHOJ, ABHD15, CA9, LIMA1, SPOCK2, ANKS1B, BRWD3, CCR6, EP400, BOLA2B, NUDT7, STN1, FBXO46, ELP2, MDFIC, ZNF845, ZNF267, SNAI3, EID3, CHIT1, ABHD3, TET3, RHOV, CDK1, RHBDF2, SYT15, PDGFB, C1S, TESPA1, ABHD10, MAML3, KRT7, CFP, FOXO4, NCOA3, MRPL38, POLH, SLC43A1, PHF7, FOXJ2, SCLT1, AP1G2

Column: pcbi.1010761.s009.xlsx-Epi_GEMs-V3903
Genes (46): NEU1, APMAP, NBPF3, GALNT10, S100PBP, IL12RB1, ZNF397, ARMCX5, IGHMBP2, BLTP3A, MSMB, FTL, CERK, HELZ, NNT, AGFG1, ZNF304, DIPK2A, ARL8A, CAPRIN2, MYCL, PABPC1L, KPNA5, SLC26A2, RFWD3, TRIM11, DLL4, MMP14, C1GALT1, KCNN4, PLCL1, GPR15LG, SPIN2B, SETBP1, MAP3K11, ZNF37A, CIPC, BCL11A, CISH, CCR6, GCH1, COP1, VIPR1, CLCN7, KRT5, ATP13A3

Column: pcbi.1010761.s009.xlsx-Epi_GEMs-V3904
Genes (45): LASP1NB, VNN1, XPO7, FKBP4, SETD2, CBFA2T2, RRP12, DUSP6, SLC30A7, CXCL1, PRPF18, PSME4, TMED8, CCDC152, MBD3, RP2, MAP3K1, ELMOD3, FSCN1, SLCO4A1, TMOD1, ZNF677, SKIC3, AP4E1, H2BC5, CTSO, ERO1B, RBM14, UIMC1, IGIP, USP18, ZNF319, R3HCC1L, SFXN3, NOCT, ZNF14, MIIP, MMP2, MBD5, SYNE2, PLCH2, DFFB, LRRC32, LPCAT4, UBE2V1

Column: pcbi.1010761.s009.xlsx-Epi_GEMs-V3905
Genes (43): IFI6, GSE1, ZNF200, FDXACB1, TIMP3, ATG9A, ABHD2, CUL4B, PLB1, PRRX1, OMA1, ALS2, RAB5B, MAVS, NEK8, CMTR2, CDA, MEF2A, IL3RA, ALG11, LTF, TDP1, ACACB, PITPNM1, SBK1, BCAM, ZNF318, AKAP7, IKZF4, ZNF561, RAB30, CBX7, SPMIP4, SLC6A16, ZNF281, OAF, EPAS1, SNX20, LMCD1, CHD7, PLEK, FAM76B, TRAPPC14

Column: pcbi.1010761.s009.xlsx-Epi_GEMs-V3906
Genes (45): HDC, NOSTRIN, COG8, PCOLCE, ZNF506, TRIQK, FNDC3A, FCHO1, MED26, FEM1B, CORO1C, TCF7L2, FAM76A, GJA4, ZNF776, PRR5L, AMTN, FIBIN, HUWE1, ADM5, TTC38, RHOT1, USP24, ZNF184, ZNF350, IL17RA, BLM, IER2, MARCKS, ZNF839, EBI3, DDX60, TRMT10B, DBT, IFT38, KLHDC7B, ESF1, TCF4, FBLN2, CCL8, HGSNAT, SRCAP, SLC5A3, FBXL4, GZF1

Column: pcbi.1010761.s009.xlsx-Epi_GEMs-V3907
Genes (44): SMPDL3A, BAHD1, TMEM135, IRAG2, GFI1, ABHD3, SAMD10, NCALD, STX1A, ARHGAP1, CPEB4, ZKSCAN3, ZNF567, RAB3D, MEI1, NBPF15, MAPDA, RGS9, DDX60, ZNF566, DUS2, CCNT2, OLFML2B, CAMTA2, CD9, BICRAL, TRAPPC2, UNC13D, EFEMP1, ARAP2, SEC24B, CCL23, NAA25, YY2, RAB20, AGAP6, TPK1, SHTN1, TMEM120A, ZNF395, LRCH3, PRG4, TXNIP, RNASEK

Column: pcbi.1010761.s009.xlsx-Epi_GEMs-V3908
Genes (43): FOXJ2, MAP2K4, S100A14, ABCD1, PDE7B, SMARCC2, CH25H, ANKDD1A, MICAL2, EMP1, ZNF707, ACCS, VPS26B, RC3H1, TUBA1A, SOD2, CCDC180, MED17, MAN2B1, CEP170, CYRIA, PRMT2IP, PARP12, LRIG2, DTX3, SSH1, IER5L, SERPINI1, FADS3, HELLS, TRAPPC5, ARHGEF15, ESCO1, MUC1, SEC31B, CXCL16, NLRC5, KRABD5, CALHM6, FIZ1, POLH, ETS2, RAB8B

Column: pcbi.1010761.s009.xlsx-Epi_GEMs-V3909
Genes (41): TENT4B, MEF2A, GNB5, PHF3, GNLY, PLAGL2, ZNF512, PARP16, DLC1, FCER1A, IKZF4, CD300C, ASB7, DUSP5, PLCG1, CD14, IGFLR1, IL1R1, RASSF2, UBXN11, CLIP4, HECTD4, IVL, VPS9D1, DYNC2I1, APMAP, PARP10, ASCL2, ZNF107, STAMBPL1, KLHL17, FUT4, POU2F2, CCNT2, CTSL, ETV2, TGFBR1, ZNG1B, AP1S2, MAP4K4, HAUS3

Column: pcbi.1010761.s009.xlsx-Epi_GEMs-V3910
Genes (44): SFMBT2, AARSD1, LRRC8D, SMIM5, KMO, ACAA2, FGL2, RAB2B, MMP1, SPHK1, ZNF839, PGBD2, TOPORS, DDX39B, TWIST2, POC5, TRMT2B, ZFP82, TMEM131, MBTPS1, ZNF121, SPSB2, RIPK2, CSGALNACT1, ARL8B, KRT6A, ATP1B3, REV3L, NR2C2, GALNT10, TRIM58, SAMD8, ASB8, TBC1D24, CNNM3, PDZK1IP1, ETNK1, THAP1, ALG12, KMT2C, C11orf96, RUNX2, DYRK1B, ACADSB

Column: pcbi.1010761.s009.xlsx-Epi_GEMs-V3911
Genes (45): DES, NEK9, LACTB, CPT1A, CSNK1G3, HAUS3, BLTP3A, TUBB6, ZBTB1, HUS1B, PGGHG, MYL2, ITGA5, SLMAP, AP3M2, SLC38A7, CCR10, MAP3K5, BATF3, ZNF577, KLK10, SLC38A10, CRTC2, DRC8, FBLN7, MYCT1, SPRR2F, UBXN2A, CTC1, ZBTB18, HS3ST3B1, SYTL3, TTYH3, RBMXL1, MARK2, FBXO38, DNAJC27, FRMD3, KLHDC7B, DUSP23, TCAP, ZBED5, PTGIR, MSI2, SIN3A

Column: pcbi.1010761.s009.xlsx-Epi_GEMs-V3912
Genes (43): FYCO1, WDR6, TNFRSF10A, TCHP, SUGP2, INPP5A, P2RX5, METTL16, GSE1, PDPR, CSRP2, PGD, NOP9, ETS2, CDHR3, NEK4, SBSN, FBF1, SGPP1, PRDX1, PPIF, RIF1, HYCC1, FBXO44, ADTRP, TOP2B, HERC5, ZNF281, REXO1, ACSF3, RNASE6, METAP1D, ITPRIP, CLSTN3, ATP2B4, ZNF587, SYK, RGS16, ABCC1, NBPF3, BMP2K, VPS37B, ZBTB40

Column: pcbi.1010761.s009.xlsx-Epi_GEMs-V3913
Genes (43): GPR160, SLC25A53, ABLIM1, INTS6L, DBF4B, ZNF407, ZNF652, AGAP6, SPIB, CFAP20, ITGB8, ACSF3, CCDC170, CCDC142, LPGAT1, ENO2, HERC5, STK38, TP53INP1, IGSF8, KIAA1958, ERMP1, ASCL2, WDR37, H2BC21, CCDC180, EGFL7, KAT8, CLASP1, NFE2, SOAT1, CHERP, PHLPP2, PDGFA, IQSEC1, INTS15, RC3H2, SGK3, SLC24A1, PLOD2, LY6D, EPCIP, APOBEC3H

Column: pcbi.1010761.s009.xlsx-Epi_GEMs-V3914
Genes (43): SLAIN1, ZNF567, LYRM1, ACTR3B, ASB2, RHBDD1, KIR3DL1, SLC35A3, SLC2A1, ITGAM, PFKFB4, RFTN1, IRAK2, DHX57, ARID1A, TOP3B, TNRC6A, CERT1, NECAP1, NPLOC4, MVD, QRSL1, H4C16, ZNF517, BATF, GRK3, HOOK3, USP21, XAB2, ZNFX1, ZNF568, AP5B1, H2BC5, INSR, THBS4, PSCA, TANGO6, CIPC, ZFYVE26, ZNF335, SH3BGRL2, PHKG1, NFKBIB

Column: pcbi.1010761.s009.xlsx-Epi_GEMs-V3915
Genes (42): HUWE1, RPS6KA3, ITPKB, BORCS5, GTF2H2, MRPL1, TUBB6, ATP6V0A2, HELQ, RASD1, COL6A1, RAD51B, ZNF296, VHL, TOP3A, ATG16L2, CHRNA1, PARP10, FCF1, PUS10, CALML3, CHD8, S1PR3, RESF1, BORCS6, ZNF568, SLC9A6, FTL, MARF1, SHLD1, SESN1, STAB1, JOSD1, SIRAL2, ATG13, NICN1, TTC22, KLF11, ACOT4, TYW5, CCL23, AKR1C1

Column: pcbi.1010761.s009.xlsx-Epi_GEMs-V3916
Genes (40): MLYCD, ZNF274, SLAMF6, FRYL, NQO1, ECM2, FANK1, C2CD4B, PRCD, UPK1B, ANKRD27, AP1G1, ZNF292, ZSCAN9, SNAP47, ANO9, DRAM1, MID1IP1, SRCAP, TMX3, CRISPLD2, UBE4A, NIN, EDN2, HBEGF, GALNT11, GABARAP, USP24, ADA, NEK4, ERN1, SLC38A10, TYROBP, SLC43A2, C6orf47, CCN1, MMRN1, BEST1, TSPOAP1, GTF2IRD2

Column: pcbi.1010761.s009.xlsx-Epi_GEMs-V3917
Genes (46): EXOG, MTERF2, MMS22L, TCF7L2, HMG20A, SPINT2, CLEC2D, CCDC14, APOLD1, WASHC2C, DYSF, NEK5, PDE2A, FBXL20, ANKRD28, LAIR2, CPQ, EML4, HIP1R, ZNF75A, PPM1F, SRPX, FAR1, AKT2, CUX1, ARHGEF6, AKT3, SELP, SFR1, ZNF440, CAVIN3, FCER2, KIDINS220, RAB3GAP1, XCL2, PUM2, ZBTB40, AKAP5, MAGIX, EFNA1, ZC3H6, NTNG2, EME2, SCAF8, LRP1, ZNF74

Column: pcbi.1010761.s009.xlsx-Epi_GEMs-V3918
Genes (43): SMOC2, XAB2, ANO6, PEX1, DAPK2, MAPKAPK2, ERO1B, RAB24, MICU2, AHR, SPINK6, STAB1, PDE3B, ARSG, BLOC1S6, STN1, CLOCK, TMEM116, FLVCR2, FGFBP2, DDHD1, LRRC37B, ITGA9, HASPIN, SOX18, CEACAM6, CLEC12A, ATMIN, BHLHE40, HEXD, DTX3, CCDC28A, PRDX1, ATP5MGL, TGFBR3L, MT2A, GEM, JMY, SLC17A5, SNAI1, GOLGA8B, INPP5B, SLC6A14

Column: pcbi.1010761.s009.xlsx-Epi_GEMs-V3919
Genes (42): GIMAP8, ZNF502, ARHGEF2, HOXB3, DCAF16, BTLA, BLVRB, SLC25A53, TEPSIN, DHX8, ALG12, AJM1, ZNF829, SMNDC1, CLIC3, DIPK2B, PTPRJ, SLC2A13, OTULIN, ACYP2, ACVRL1, ATXN7L1, CMKLR1, NSUN3, IER2, HINFP, DTHD1, IGFBP2, ZNF799, HDIP1, ATP13A3, COL1A2, NADK, PLAGL2, BMPR2, ZNF764, C19orf47, CLEC4D, DGKE, CDKN1C, MAP2K7, DUSP28
